Source: Rummagene, which extracts columns of genes from supplementary tables. Genes are given as human symbols even where the study used another organism, and not in the table's order.

Genes (188): AADAC, ABCB6, ABHD2, ABHD4, ABLIM1, ADH1C, ADH6, ADH7, AIFM2, AKR1B10, AKR1C1, AKR1C2, AKR1C3, AKR1C4, ALDH1A1, ALDH2, ALDH3A2, ALDH3B1, ALDH4A1, ALDH9A1, AMN, ANXA4, APOM, ARHGEF28, ARHGEF37, ASAP2, ASPG, AVPI1, AXIN2, B3GALT4, B9D1, B9D2, BAG1, BBS4, BCAS1, BLVRB, CA8, CAB39L, CALML4, CAPN9, CARD6, CATIP, CBR1, CBR3, CC2D2A, CCL15, CCND3, CES1, CFAP58, CHP1, CHPT1, CHRM1, CKMT1A, CKMT1B, CLU, CLYBL, CPLX2, CREG1, CYB5D2, CYP2C18, CYP4B1, CYP4F11, CYP4F12, CYP4F3, DNAAF4, DRC3, DUOX1, DUOX2, DUOXA1, DUOXA2, DUSP19, DYNLRB2, EDAR, EML2, EPHX2, ERN2, EVA1C, EVPLL, FAM110C, FAM3D, FBXO15, FBXW10, FXYD3, G6PD, GABARAPL1, GKN2, GPX2, GSR, GSTA1, GSTA2, GSTP1, HCN4, HGD, HTATIP2, ID1, IDH1, IMP3, JAKMIP3, KCNJ16, KCNQ1, KIAA0319, KLC4, KLF5, LCMT2, LDHD, LDLRAD1, LRP1B, LRRC23, LRTOMT, MAP2K5, MAPDA, ME1, MECOM, MFAP1, MGST2, MPL, MSLN, MYH14, NAXD, NMB, NOSTRIN, NPAS1, NQO1, NR0B1, NRG4, NUDT7, OSGIN1, OTUD7A, OVOL2, PANX2, PCSK9, PEX11A, PGAP4, PGD, PIR, PLA2G10, PLAAT2, PNKD, PNLIPRP3, PNPLA2, PPARGC1A, PPP2R2C, PRDX1, PRSS12, PTCHD4, PTGR1, RAB17, RAP1GAP, RASSF9, RPS27L, S100P, SCARA3, SCGB2A1, SDCBP2, SFTPD, SLC16A11, SLC18B1, SLC47A2, SLC48A1, SLC5A9, SLC7A11, SLC9A2, SLPI, SORBS2, SPATA18, SRXN1, STN1, TACC2, TALDO1, TBC1D2, TKFC, TMEM143, TMEM17, TMEM220, TOB1, TRIM16, TRIM29, TSPAN1, TSPAN7, TSPAN8, TST, UBL7, UGT1A1, UGT1A3, UGT1A6, UGT1A9, VILL, WIPF3
Column: jcav12p4780s2.xlsx-supplementary_table_2-positive
Caption: Supplementary table 2  Click here for additional data file

Genes (892): AADAT, ABCB6, ABCC2, ABHD4, ABI3, ABR, ABRACL, ACAD10, ACADM, ACAT2, ACER3, ACSL3, ACTA2, ACTMAP, ACYP1, ADAM28, ADAMTS2, ADAMTSL3, ADAP2, ADGRB2, ADHFE1, ADI1, ADPRHL1, ADRA2A, AGPAT5, AHI1, AIF1, AK7, ALDH3A1, ALDOA, ALOX5AP, ALPP, AMDHD2, AMFR, ANKZF1, ANTXR1, AOC3, AP3M1, APAF1, APBA3, APOBEC2, APOBR, APOE, ARGLU1, ARHGAP11A, ARHGAP25, ARHGAP33, ARHGAP4, ARHGAP9, ARHGEF11, ARHGEF2, ARHGEF7, ARID5A, ARL4C, ARL6IP6, ARMCX3, ARMCX6, ARRB2, ARSJ, ASAP2, ASPM, ASPN, ASRGL1, ATG4A, ATP7B, B4GALNT1, B4GALNT3, B4GALT7, BARD1, BBS4, BHLHE41, BLCAP, BMP7, BNIP3, BOK, BRD2, BST1, BTAF1, BTBD3, BTG2, BTK, C1QA, C1QB, C1QC, C1orf162, C1orf54, C21orf58, C2CD4B, C3AR1, C8G, CA8, CACNA2D1, CACYBP, CAP2, CARD16, CASP8AP2, CASTOR2, CAVIN3, CBFA2T2, CBLN3, CBX2, CBX5, CCDC85B, CCDC88B, CCL17, CCN4, CCNE2, CCNL1, CCNQ, CCP110, CCR5, CCR7, CD14, CD1C, CD1D, CD2, CD209, CD247, CD27, CD300A, CD37, CD3D, CD4, CD40, CD5, CD53, CD58, CD6, CD74, CD79A, CD79B, CD82, CD84, CD86, CDC25A, CDC42EP1, CDC5L, CDC7, CDH4, CDK5R1, CDK5RAP2, CENPF, CENPQ, CEP85, CERCAM, CH25H, CHAMP1, CHD1L, CHGA, CHIT1, CHN1, CHORDC1, CIB2, CILP2, CLDN1, CLEC10A, CLEC11A, CLEC2B, CLEC4A, CLEC7A, CLK2, CLMN, CLSPN, CMTM3, CMTM4, CNIH2, CNR1, CNTNAP2, COBL, COL10A1, COL14A1, COL1A1, COL3A1, COL5A3, COL6A3, COL8A2, COPZ2, COQ8B, CORO1A, COX7A1, CPAP, CPSF7, CPXM1, CREB3L4, CREBZF, CRISPLD2, CRMP1, CSE1L, CSF1, CSF1R, CST7, CTHRC1, CTPS1, CTSC, CTSK, CUL4A, CXCR4, CYBB, CYP11A1, CYP1B1, CYP26B1, CYP4F11, CYTH4, CYTIP, DARS2, DCBLD1, DCLRE1A, DCUN1D2, DDC, DDX39B, DDX59, DEF6, DENND1C, DENND2A, DENND4B, DEPP1, DERL3, DGCR6L, DICER1, DNAJA4, DNAJC6, DNASE2, DNTTIP1, DOCK2, DOK2, DOK3, DPP9, DPT, DPY19L3, DTL, DUSP3, DUSP5, DYRK1B, E2F2, EAF2, EDEM3, EDRF1, EFHC1, EFNB1, EGFL6, EGLN1, EHD3, EHD4, EID2, EIF4A1, EMB, EMILIN1, ENDOD1, ENHO, ENOSF1, ENTPD1, ENTPD2, EPB41L2, EPHB1, EPHB4, ERBB2, ETV6, EVI2A, EVI2B, EXO1, EXOSC8, F13A1, F2, F2RL3, FADS1, FAM111B, FAM161A, FAM167A, FAM168B, FAM3C, FAM89B, FANCA, FANCC, FANCE, FANCI, FANCL, FAR2, FASN, FCER1G, FCGR2A, FCGR2B, FCGR3A, FCGRT, FCMR, FDPS, FERMT3, FGF18, FGL2, FH, FILIP1L, FLNC, FLVCR1, FMO1, FMO3, FOLR2, FOXP3, FRMD6, FRZB, FTSJ1, FUT8, FXYD4, FXYD5, GAL, GALK2, GALNT10, GAS7, GASK1B, GATAD2B, GGT5, GHITM, GIMAP4, GJA5, GK5, GKAP1, GLIS3, GMFG, GMIP, GNA15, GNG4, GNG7, GNMT, GON7, GPATCH2, GPC2, GPC4, GPER1, GPI, GPR132, GPR137B, GPR183, GPR34, GSE1, GSR, GTF2A1, GUCY1A1, GUCY1B1, GXYLT1, GXYLT2, GZMK, GZMM, HAVCR1, HAVCR2, HCK, HCLS1, HCN2, HCST, HEBP1, HELLS, HEPACAM2, HEPH, HERPUD1, HEY1, HHATL, HIF3A, HLA-DMA, HLA-DMB, HLA-DPA1, HMOX2, HNRNPA2B1, HNRNPH3, HOMER3, HP1BP3, HSD17B14, HSP90AA1, HSPA1A, HSPD1, HTRA1, HTRA3, IDI1, IDNK, IFFO1, IFI27L2, IFNAR2, IFNGR2, IGFBP1, IGFBP4, IGLL5, IGSF6, IL13RA1, IL16, IL1R1, IL2RA, IL32, IL4R, IL7R, ILF2, IMPA1, INA, INHA, INPP5D, INSM1, INTS3, INTS7, IPO9, IQSEC2, IRAG1, IRF5, IRF8, IRS2, ISLR, ITGA11, ITGA3, ITGB2, ITGBL1, ITLN2, JAML, JARID2, JCHAIN, JRK, KANK4, KANSL1L, KAT6B, KATNBL1, KAZALD1, KCND3, KCNK5, KCTD17, KCTD3, KCTD9, KDELR3, KDM5D, KHDC4, KIAA1549, KIF14, KIF15, KIF18A, KIF19, KIF20B, KIF21A, KIF5C, KLC1, KLF16, KLHL29, KLHL42, KLHL5, KLRB1, KMT5C, KNTC1, KYAT1, KYNU, L3HYPDH, LAIR1, LAMP1, LAMP2, LAPTM5, LAT2, LBR, LCP1, LCP2, LDAF1, LEF1, LGI3, LIMCH1, LIMD2, LIMK1, LIN9, LMCD1, LOXL1, LPAR6, LPCAT2, LPGAT1, LPXN, LRP11, LRP5, LRP8, LRRC15, LRRC25, LRRC59, LSM10, LSP1, LST1, LTB, LUM, LURAP1L, LY6G5B, LY75, LY86, LYL1, LYN, LYSMD1, LZTR1, MAFG, MAGEH1, MAL2, MALT1, MAN2B1, MAOB, MAP3K21, MAPKAPK3, MARCHF2, MARK1, MCF2L, MCM3, MCM8, MCRIP1, MDC1, MDM4, MEIS2, METRNL, MFAP2, MFNG, MGAT1, MIA3, MICOS13, MID2, MILR1, MLLT3, MMP11, MMP19, MMP2, MMP7, MMUT, MNDA, MOAP1, MOSPD1, MOXD1, MPEG1, MPND, MRPL54, MS4A4A, MS4A6A, MSH2, MTG1, MTMR9, MUCL1, MXRA5, MYDGF, MYLK, MYO1F, MYO5A, MYO7A, MZB1, MZT1, N4BP2, NAGA, NAGLU, NAT1, NCBP3, NCF4, NCKAP1L, NCKAP5L, NDUFAF4, NEK3, NEURL1, NFIB, NHLRC2, NIBAN1, NLRP3, NMB, NOP56, NOPCHAP1, NOTCH2, NPL, NPM2, NR4A1, NRCAM, NRN1, NSD2, NT5DC3, NT5M, NUCKS1, NUMBL, NUP153, NVL, OBSL1, OCIAD2, ODAD2, ODC1, OPN3, ORAI2, ORC1, OSMR, OTUD6B, P3H3, PALD1, PAPLN, PARP1, PARVG, PBX1, PCED1B, PCID2, PCNA, PCP4L1, PCSK2, PCTP, PDGFC, PDGFRA, PDP1, PDPN, PDZD11, PDZD2, PEMT, PHETA2, PIBF1, PIK3CD, PIK3IP1, PILRA, PIP4K2A, PIP5K1C, PIR, PKN2, PLA2G15, PLAT, PLAU, PLEKHA6, PLEKHF1, PLEKHG1, PLEKHO1, PLEKHO2, PLPP4, PLPPR3, PLXNC1, PM20D2, PMP22, PNISR, PODN, POLR2A, POM121, PON1, POSTN, PPIC, PPM1M, PPP1R15B, PPP2R5B, PRAF2, PRB4, PRDM1, PRDX1, PRDX6, PRICKLE2, PRKAB2, PRKCH, PROSER3, PROX1, PRPF3, PRR15, PRRX1, PSTPIP1, PTCH1, PTGFR, PTPN6, PTPN7, PXDN, PXMP2, RAB32, RAB34, RAB3B, RAB9A, RABL2A, RAC2, RAD54L, RAP2C, RARRES1, RARRES2, RASAL3, RB1, RBM12B, RBM14, RBM25, RBM26, RBM39, RCBTB2, RCOR1, RCOR3, RDX, REEP1, REEP2, REXO5, RGS1, RGS10, RGS14, RGS19, RGS5, RHBDF2, RHOC, RHOQ, RIF1, RIN3, RMI1, RNASE1, RNASE6, RNF130, RNF157, RNF217, RO60, RPRD1B, RPS6KA4, RUNDC3A, RUNX1, RUNX2, S100A1, S100B, SAMD5, SAMSN1, SASH3, SCAF4, SCARF2, SCCPDH, SCD, SCG2, SCG3, SCML1, SDK2, SEC23B, SELENOM, SELPLG, SERPINF1, SFPQ, SFRP2, SFRP4, SGCE, SH3BGRL3, SHFL, SHTN1, SIGLEC10, SIPA1, SKAP1, SKP2, SLA, SLAMF6, SLAMF8, SLC10A3, SLC16A2, SLC24A3, SLC25A43, SLC26A1, SLC2A13, SLC35F2, SLC36A4, SLC38A5, SLC39A13, SLC9A9, SMAD9, SMC2, SMC3, SMC4, SMIM10, SMIM3, SNAP25, SNRPB, SNRPE, SNX10, SNX16, SNX18, SOX11, SOX13, SPARC, SPATS2L, SPI1, SPINK4, SPRYD7, SPSB1, SRI, SRPX2, SRSF11, SRXN1, SSC5D, SSPN, STAB1, STAC3, STAP2, STEAP1, STEAP2, STK17B, SUCO, SUGCT, SULF1, SUN1, SYP, SYT1, TAF1A, TAF5, TAGLN, TALDO1, TANGO2, TARBP1, TBC1D25, TBC1D9, TBX3, TBXAS1, TCERG1, TFDP1, TGFB3, TGFBR3, TGIF1, THBS1, THBS2, THBS4, THY1, TIGD1, TIPE2, TJP2, TLCD4, TLCD5, TMEM101, TMEM106A, TMEM119, TMEM143, TMEM156, TMEM198, TMEM204, TMEM254, TMEM67, TMIGD3, TMPO, TMSB15A, TNFRSF12A, TNFRSF17, TNFSF12, TNFSF13B, TNKS, TNNC2, TP73, TPP2, TPR, TPST2, TRADD, TREM2, TRIM66, TRPM2, TSPAN17, TSPAN33, TSPAN5, TSPYL4, TTC21B, TTC32, TTI1, TTLL7, TUBGCP3, TUSC1, TUSC3, TUT4, TWF2, TXN, TXNRD1, TYMS, TYROBP, UCHL5, UCN3, UNC119B, UNKL, UPP1, USP1, USP40, USP49, USP9Y, VAMP8, VARS2, VASN, VAV1, VCAM1, VDAC2, VDR, VGF, VNN2, VOPP1, VSIG10, VTN, WAS, WDR35, WDR62, WDR76, WFDC3, WIPF1, WNT11, WNT2, WNT7B, WNT9A, WTIP, XYLT2, YOD1, ZBED6, ZC3H11A, ZC3H14, ZC3H6, ZC3HAV1L, ZCCHC3, ZDBF2, ZDHHC24, ZFC3H1, ZKSCAN8, ZNF229, ZNF274, ZNF326, ZNF33A, ZNF367, ZNF385A, ZNF507, ZNF544, ZNF675, ZNF711, ZNF789
Column: jcav12p4780s1.xlsx-supplementary_table_1-Ensembl_Gene_ID
Caption: Supplementary table 1  Click here for additional data file

Genes (894): AADAT, ABCB6, ABCC2, ABHD4, ABI3, ABR, ABRACL, ACAD10, ACADM, ACAT2, ACER3, ACSL3, ACTA2, ACTMAP, ACYP1, ADAM28, ADAMTS2, ADAMTSL3, ADAP2, ADGRB2, ADHFE1, ADI1, ADPRHL1, ADRA2A, AGPAT5, AHI1, AIF1, AK7, ALDH3A1, ALDOA, ALOX5AP, ALPP, AMDHD2, AMFR, ANKZF1, ANTXR1, AOC3, AP3M1, APAF1, APBA3, APOBEC2, APOBR, APOE, ARGLU1, ARHGAP11A, ARHGAP25, ARHGAP33, ARHGAP4, ARHGAP9, ARHGEF11, ARHGEF2, ARHGEF7, ARID5A, ARL4C, ARL6IP6, ARMCX3, ARMCX6, ARRB2, ARSJ, ASAP2, ASPM, ASPN, ASRGL1, ATG4A, ATP7B, B4GALNT1, B4GALNT3, B4GALT7, BARD1, BBS4, BHLHE41, BLCAP, BMP7, BNIP3, BOK, BRD2, BST1, BTAF1, BTBD3, BTBD8, BTG2, BTK, C1QA, C1QB, C1QC, C1orf162, C1orf54, C21orf58, C2CD4B, C3AR1, C8G, CA8, CACNA2D1, CACYBP, CAP2, CARD16, CASP8AP2, CASTOR2, CAVIN3, CBFA2T2, CBLN3, CBX2, CBX5, CCDC85B, CCDC88B, CCL17, CCN4, CCNE2, CCNL1, CCNQ, CCP110, CCR5, CCR7, CD14, CD1C, CD1D, CD2, CD209, CD247, CD27, CD300A, CD37, CD3D, CD4, CD40, CD5, CD53, CD58, CD6, CD74, CD79A, CD79B, CD82, CD84, CD86, CDC25A, CDC42EP1, CDC5L, CDC7, CDH4, CDK5R1, CDK5RAP2, CENPF, CENPQ, CEP85, CERCAM, CH25H, CHAMP1, CHD1L, CHGA, CHIT1, CHN1, CHORDC1, CIB2, CILP2, CLDN1, CLEC10A, CLEC11A, CLEC2B, CLEC4A, CLEC7A, CLK2, CLMN, CLSPN, CMTM3, CMTM4, CNIH2, CNR1, CNTNAP2, COBL, COL10A1, COL14A1, COL1A1, COL3A1, COL5A3, COL6A3, COL8A2, COPZ2, COQ8B, CORO1A, COX7A1, CPAP, CPSF7, CPXM1, CREB3L4, CREBZF, CRISPLD2, CRMP1, CSE1L, CSF1, CSF1R, CST7, CTHRC1, CTPS1, CTSC, CTSK, CUL4A, CXCR4, CYBB, CYP11A1, CYP1B1, CYP26B1, CYP4F11, CYTH4, CYTIP, DARS2, DCBLD1, DCLRE1A, DCUN1D2, DDC, DDX39B, DDX59, DEF6, DENND1C, DENND2A, DENND4B, DEPP1, DERL3, DGCR6L, DICER1, DNAJA4, DNAJC6, DNASE2, DNTTIP1, DOCK2, DOK2, DOK3, DPP9, DPT, DPY19L3, DTL, DUSP3, DUSP5, DYRK1B, E2F2, EAF2, EDEM3, EDRF1, EFHC1, EFNB1, EGFL6, EGLN1, EHD3, EHD4, EID2, EIF4A1, EMB, EMILIN1, ENDOD1, ENHO, ENOSF1, ENTPD1, ENTPD2, EPB41L2, EPHB1, EPHB4, ERBB2, ETV6, EVI2A, EVI2B, EXO1, EXOSC8, F13A1, F2, F2RL3, FADS1, FAM111B, FAM161A, FAM167A, FAM168B, FAM3C, FAM89B, FANCA, FANCC, FANCE, FANCI, FANCL, FAR2, FASN, FCER1G, FCGR2A, FCGR2B, FCGR3A, FCGRT, FCMR, FDPS, FERMT3, FGF18, FGL2, FH, FILIP1L, FLNC, FLVCR1, FMO1, FMO3, FOLR2, FOXP3, FRMD6, FRZB, FTSJ1, FUT8, FXYD4, FXYD5, GAL, GALK2, GALNT10, GAS7, GASK1B, GATAD2B, GGT5, GHITM, GIMAP4, GJA5, GK5, GKAP1, GLIS3, GMFG, GMIP, GNA15, GNG4, GNG7, GNMT, GON7, GPATCH2, GPC2, GPC4, GPER1, GPI, GPR132, GPR137B, GPR183, GPR34, GSE1, GSR, GTF2A1, GUCY1A1, GUCY1B1, GXYLT1, GXYLT2, GZMK, GZMM, HAVCR1, HAVCR2, HCK, HCLS1, HCN2, HCST, HEBP1, HELLS, HEPACAM2, HEPH, HERPUD1, HEY1, HHATL, HIF3A, HLA-DMA, HLA-DMB, HLA-DPA1, HMOX2, HNRNPA2B1, HNRNPH3, HOMER3, HP1BP3, HSD17B14, HSP90AA1, HSPA1A, HSPD1, HTRA1, HTRA3, IDI1, IDNK, IFFO1, IFI27L2, IFNAR2, IFNGR2, IGFBP1, IGFBP4, IGLL5, IGSF6, IL13RA1, IL16, IL1R1, IL2RA, IL32, IL4R, IL7R, ILF2, IMPA1, INA, INHA, INPP5D, INSM1, INTS3, INTS7, IPO9, IQSEC2, IRAG1, IRF5, IRF8, IRS2, ISLR, ITGA11, ITGA3, ITGB2, ITGBL1, ITLN2, JAML, JARID2, JCHAIN, JRK, KANK4, KANSL1L, KAT6B, KATNBL1, KAZALD1, KCND3, KCNK5, KCTD17, KCTD3, KCTD9, KDELR3, KDM5D, KHDC4, KIAA1549, KIF14, KIF15, KIF18A, KIF19, KIF20B, KIF21A, KIF5C, KLC1, KLF16, KLHL29, KLHL42, KLHL5, KLRB1, KMT5C, KNTC1, KYAT1, KYNU, L3HYPDH, LAIR1, LAMP1, LAMP2, LAPTM5, LAT2, LBR, LCP1, LCP2, LDAF1, LEF1, LGI3, LIMCH1, LIMD2, LIMK1, LIN9, LMCD1, LOXL1, LPAR6, LPCAT2, LPGAT1, LPXN, LRP11, LRP5, LRP8, LRRC15, LRRC25, LRRC59, LSM10, LSP1, LST1, LTB, LUM, LURAP1L, LY6G5B, LY75, LY86, LYL1, LYN, LYSMD1, LZTR1, MAFG, MAGEH1, MAL2, MALT1, MAN2B1, MAOB, MAP3K21, MAPKAPK3, MARCHF2, MARK1, MCF2L, MCM3, MCM8, MCRIP1, MDC1, MDM4, MEIS2, METRNL, MFAP2, MFNG, MGAT1, MIA3, MICOS13, MID2, MILR1, MLLT3, MMP11, MMP19, MMP2, MMP7, MMUT, MNDA, MOAP1, MOSPD1, MOXD1, MPEG1, MPND, MRPL54, MS4A4A, MS4A6A, MSH2, MTG1, MTMR9, MUCL1, MXRA5, MYDGF, MYLK, MYO1F, MYO5A, MYO7A, MZB1, MZT1, N4BP2, NAGA, NAGLU, NAT1, NCBP3, NCF4, NCKAP1L, NCKAP5L, NCOR2, NDUFAF4, NEK3, NEURL1, NFIB, NHLRC2, NIBAN1, NLRP3, NMB, NOP56, NOPCHAP1, NOTCH2, NPL, NPM2, NR4A1, NRCAM, NRN1, NSD2, NT5DC3, NT5M, NUCKS1, NUMBL, NUP153, NVL, OBSL1, OCIAD2, ODAD2, ODC1, OPN3, ORAI2, ORC1, OSMR, OTUD6B, P3H3, PALD1, PAPLN, PARP1, PARVG, PBX1, PCED1B, PCID2, PCNA, PCP4L1, PCSK2, PCTP, PDGFC, PDGFRA, PDP1, PDPN, PDZD11, PDZD2, PEMT, PHETA2, PIBF1, PIK3CD, PIK3IP1, PILRA, PIP4K2A, PIP5K1C, PIR, PKN2, PLA2G15, PLAT, PLAU, PLEKHA6, PLEKHF1, PLEKHG1, PLEKHO1, PLEKHO2, PLPP4, PLPPR3, PLXNC1, PM20D2, PMP22, PNISR, PODN, POLR2A, POM121, PON1, POSTN, PPIC, PPM1M, PPP1R15B, PPP2R5B, PRAF2, PRB4, PRDM1, PRDX1, PRDX6, PRICKLE2, PRICKLE4, PRKAB2, PRKCH, PROSER3, PROX1, PRPF3, PRR15, PRRX1, PSTPIP1, PTCH1, PTGFR, PTPN6, PTPN7, PXDN, PXMP2, RAB32, RAB34, RAB3B, RAB9A, RABL2A, RAC2, RAD54L, RAP2C, RARRES1, RARRES2, RASAL3, RB1, RBM12B, RBM14, RBM25, RBM26, RBM39, RCBTB2, RCOR1, RCOR3, RDX, REEP1, REEP2, RGS1, RGS10, RGS14, RGS19, RGS5, RHBDF2, RHOC, RHOQ, RIF1, RIN3, RMI1, RNASE1, RNASE6, RNF130, RNF157, RNF217, RO60, RPRD1B, RPS6KA4, RUNDC3A, RUNX1, RUNX2, S100A1, S100B, SAMD5, SAMSN1, SASH3, SCAF4, SCARF2, SCCPDH, SCD, SCG2, SCG3, SCML1, SDK2, SEC23B, SELENOM, SELPLG, SERPINF1, SFPQ, SFRP2, SFRP4, SGCE, SH3BGRL3, SHFL, SHTN1, SIGLEC10, SIPA1, SKAP1, SKP2, SLA, SLAMF6, SLAMF8, SLC10A3, SLC16A2, SLC24A3, SLC25A43, SLC26A1, SLC2A13, SLC35F2, SLC36A4, SLC38A5, SLC39A13, SLC9A9, SMAD9, SMC2, SMC3, SMC4, SMIM10, SMIM3, SNAP25, SNRPB, SNRPE, SNX10, SNX16, SNX18, SOX11, SOX13, SPARC, SPATS2L, SPI1, SPINK4, SPRYD7, SPSB1, SRI, SRPX2, SRSF11, SRXN1, SSC5D, SSPN, STAB1, STAC3, STAP2, STEAP1, STEAP2, STK17B, SUCO, SUGCT, SULF1, SUN1, SYP, SYT1, TAF1A, TAF5, TAGLN, TALDO1, TANGO2, TARBP1, TBC1D25, TBC1D9, TBX3, TBXAS1, TCERG1, TFDP1, TGFB3, TGFBR3, TGIF1, THBS1, THBS2, THBS4, THY1, TIGD1, TIPE2, TJP2, TLCD4, TLCD5, TMEM101, TMEM106A, TMEM119, TMEM143, TMEM156, TMEM198, TMEM204, TMEM254, TMEM67, TMIGD3, TMPO, TMSB15A, TNFRSF12A, TNFRSF17, TNFSF12, TNFSF13B, TNKS, TNNC2, TP73, TPP2, TPR, TPST2, TRADD, TREM2, TRIM66, TRPM2, TSPAN17, TSPAN33, TSPAN5, TSPYL4, TTC21B, TTC32, TTI1, TTLL7, TUBGCP3, TUSC1, TUSC3, TUT4, TWF2, TXN, TXNRD1, TYMS, TYROBP, UCHL5, UCN3, UNC119B, UNKL, UPP1, USP1, USP40, USP49, USP9Y, VAMP8, VARS2, VASN, VAV1, VCAM1, VDAC2, VDR, VGF, VNN2, VOPP1, VSIG10, VTN, WAS, WDR35, WDR62, WDR76, WFDC3, WIPF1, WNT11, WNT2, WNT7B, WNT9A, WTIP, XYLT2, YOD1, ZBED6, ZC3H11A, ZC3H14, ZC3H6, ZC3HAV1L, ZCCHC3, ZDBF2, ZDHHC24, ZFC3H1, ZKSCAN8, ZNF229, ZNF274, ZNF326, ZNF33A, ZNF367, ZNF385A, ZNF507, ZNF544, ZNF675, ZNF711, ZNF789
Column: jcav12p4780s1.xlsx-supplementary_table_1-Gene_Symbol
Caption: Supplementary table 1  Click here for additional data file

Paper: PMC8247369
